Paper: PMC11799381
Source: Rummagene, which extracts columns of genes from supplementary tables. Genes are given as human symbols even where the study used another organism, and not in the table's order.

Column: 41598_2025_Article_88917.nxml-Table_1-Gene
Genes (13): LDLR, FABP5, EIF2AK3, DDIT3, SCD, ATF6, ACACA, CD36, XBP1, GAPDH, ATF4, HSPA5, FASN
